Paper: PMC10895728
Source: Rummagene, which extracts columns of genes from supplementary tables. Genes are given as human symbols even where the study used another organism, and not in the table's order.

Column: 13098_2024_1287_MOESM1_ESM.docx-1-Proteins
Genes (312): ACE2, ADA, ADAMTS13, ADM, AGRP, ALCAM, AMBP, ANG, ANGPTL3, ANPEP, AOC3, APOM, ARTN, AXIN1, AXL, AZU1, BMP6, BOC, C1QTNF1, C2, CA1, CA3, CA4, CA5A, CASP3, CASP8, CCL11, CCL14, CCL15, CCL16, CCL17, CCL18, CCL19, CCL2, CCL20, CCL23, CCL24, CCL25, CCL28, CCL3, CCL4, CCL5, CCL7, CD163, CD244, CD274, CD4, CD40, CD40LG, CD46, CD5, CD59, CD6, CD84, CD8A, CD93, CDCP1, CDH1, CDH5, CEACAM8, CES1, CFHR5, CHI3L1, CHIT1, CHL1, CNDP1, CNTN1, COL18A1, COL1A1, COMP, CPA1, CPB1, CR2, CRTAC1, CSF1, CST3, CST5, CSTB, CTRC, CTSD, CTSL, CTSZ, CX3CL1, CXCL1, CXCL10, CXCL11, CXCL16, CXCL5, CXCL6, CXCL8, CXCL9, DCN, DECR1, DEFA1, DLK1, DNER, DPP4, EFEMP1, EGFR, ENG, EPHB4, F11, F11R, F7, FABP2, FABP4, FAP, FAS, FCGR2A, FCGR3B, FCN2, FETUB, FGF19, FGF21, FGF23, FGF5, GAS6, GDF15, GDF2, GDNF, GLO1, GNLY, GP1BA, GP6, GRN, HAO1, HAVCR1, HBEGF, HGF, HSPG2, ICAM1, ICAM2, ICAM3, IDUA, IGFBP1, IGFBP2, IGFBP3, IGFBP6, IGFBP7, IKBKG, IL10, IL10RA, IL10RB, IL12B, IL13, IL15RA, IL16, IL17A, IL17C, IL17D, IL17RA, IL18, IL18BP, IL18R1, IL2, IL20, IL20RA, IL22RA1, IL24, IL27, IL2RA, IL2RB, IL33, IL36R, IL4, IL4R, IL5, IL6, IL6R, IL7, IL7R, ITGAM, ITGB1BP2, ITGB2, KIT, KITLG, KLK6, LCN2, LEP, LIF, LIFR, LILRB1, LILRB2, LILRB5, LPL, LTA, LTBP2, LTBR, LYVE1, MARCO, MB, MBL2, MEGF9, MEPE, MERTK, MET, MFAP5, MMP1, MMP10, MMP12, MMP2, MMP3, MMP7, MMP9, MPO, NCAM1, NID1, NOTCH1, NPPB, NRP1, NRTN, OLR1, OSM, OSMR, PAM, PAPPA, PARP1, PCOLCE, PCSK9, PDCD1LG2, PECAM1, PGF, PGLYRP1, PI3, PLA2G7, PLAUR, PLTP, PLXNB2, PON3, PRCP, PRELP, PROC, PRSS2, PRSS27, PRSS8, PRTN3, PTPRS, PTX3, QPCT, RARRES2, REG1A, REG3A, REN, RETN, S100A12, SAA4, SCGB3A2, SELE, SELL, SELP, SELPLG, SERPINA12, SERPINA5, SERPINA7, SIRPA, SIRT2, SLAMF1, SLAMF7, SOD1, SOD2, SORT1, SPARCL1, SPON1, SPON2, SPP1, SRC, ST6GAL1, STAMBP, STK4, SULT1A1, TCN2, TEK, TF, TFF3, TFPI, TGFBI, TGFBR3, TGM2, THBS2, THBS4, THPO, TIE1, TIMD4, TIMP1, TIMP4, TNC, TNF, TNFRSF10A, TNFRSF10B, TNFRSF10C, TNFRSF11A, TNFRSF11B, TNFRSF13B, TNFRSF14, TNFRSF1A, TNFRSF1B, TNFRSF9, TNFSF10, TNFSF11, TNFSF12, TNFSF13B, TNFSF14, TNXB, TREML2, TSLP, UMOD, VASN, VCAM1, VEGFA, VEGFD, VSIG2, XCL1
